Gene lists read by software from the paper's tables and supplementary files (Rummagene). Names were converted to human gene symbols, whatever the organism studied; row order is not kept.

Genes (33): STING1, TMEM98, TMEM25, TMEM45A, RTP3, TMEM132A, TMEM45B, TMEM178A, TMEM196, TMEM237, TMEM176B, TMEM164, TMEM41A, TMEM168, TMEM160, TMEM88, TMEM33, TMEM158, TMEM100, TMEM116, TMEM9, TMEM176A, TMEM140, TMEM17, TMEM106A, TMEM205, TMEM229A, TMEM74, SLC68A1, TMEM119, TMEM64, TMEM14A, TMEM63A
Column: tcr-14-02-1447.nxml-Table_1-TMEMs

Paper: PMC11912080
